Source: Rummagene, which extracts columns of genes from supplementary tables. Genes are given as human symbols even where the study used another organism, and not in the table's order.

Genes (10): ACOT8, ADAMTS9, BCKDHB, EHD4, H1-10, MAP3K12, RNF144A, SLC25A38, SLC2A3, ZNF365
Column: 41593_2022_1161_MOESM2_ESM.xlsx-Table_S3-Unnamed_825

Genes (11): EHMT1, ITGAM, LARGE1, LIG3, MIA, P2RY14, TRPC3, UEVLD, ZBTB8B, ZNF256, ZNF462
Column: 41593_2022_1161_MOESM2_ESM.xlsx-Table_S3-Unnamed_826

Genes (11): ATP2B4, BMP2K, CLASP1, EIF1AY, ERCC1, ISCA1, KIT, MTR, POLR2H, ZNF395, ZNF521
Column: 41593_2022_1161_MOESM2_ESM.xlsx-Table_S3-Unnamed_827

Genes (11): ADCYAP1R1, CCR5, CIRBP, EIF2AK3, FAS, FUCA1, MMACHC, MYCN, TTN, UHRF1, ZNF536
Column: 41593_2022_1161_MOESM2_ESM.xlsx-Table_S3-Unnamed_828

Genes (12): AGO1, ATP6V1B2, CDC34, FKBP14, FTSJ1, GJC2, KMT5B, RSU1, SUMO3, TMEM47, TUT1, ZNF704
Column: 41593_2022_1161_MOESM2_ESM.xlsx-Table_S3-Unnamed_829

Genes (12): ARMCX1, CD37, CELSR1, EIF2S2, FBXO21, FKBP14, GBA2, LRIG1, RASEF, SCAMP1, ZFYVE16, ZNF827
Column: 41593_2022_1161_MOESM2_ESM.xlsx-Table_S3-Unnamed_830

Genes (12): CD79B, DACH1, EIF3A, EMG1, EMP2, GALNT10, IL1RAPL1, NCLN, NHLRC4, SLTM, SYP, ZCCHC14
Column: 41593_2022_1161_MOESM2_ESM.xlsx-Table_S3-Unnamed_831

Genes (10): AGA, BCKDK, EIF3G, IL33, LBR, RNGTT, ST3GAL5, TNFAIP6, ZFYVE1, ZNF583
Column: 41593_2022_1161_MOESM2_ESM.xlsx-Table_S3-Unnamed_832

Genes (11): EFNA1, EIF3K, LAMP2, LMNB2, MTMR2, MYL4, OLR1, POMT1, SRGAP3, XAF1, ZMIZ1
Column: 41593_2022_1161_MOESM2_ESM.xlsx-Table_S3-Unnamed_833

Genes (11): ATP6V1G2, EIF4E, EPN1, KCNJ10, MTCH2, SCARB2, SLC25A12, SNTB2, TNNT2, TRIM14, ZMIZ2
Column: 41593_2022_1161_MOESM2_ESM.xlsx-Table_S3-Unnamed_834

Genes (11): AMFR, CACNB3, EIF4G1, ERMARD, GDPD5, GPR12, HLX, MTMR3, SHH, ZNF134, ZNFX1
Column: 41593_2022_1161_MOESM2_ESM.xlsx-Table_S3-Unnamed_835

Genes (11): ABI1, COG4, EIF5, FBXO25, FNDC3B, FSCN1, PANK2, PEX2, SNX4, TRIO, ZHX3
Column: 41593_2022_1161_MOESM2_ESM.xlsx-Table_S3-Unnamed_836

Genes (12): ACIN1, COL19A1, ELAVL1, HOXA1, JMJD1C, MAP7D2, MPV17, PKIA, SEC23B, TUBA1A, ZNF48, ZYG11B
Column: 41593_2022_1161_MOESM2_ESM.xlsx-Table_S3-Unnamed_837

Genes (11): BDNF, CALM3, CEP290, CLK1, COMMD2, DHRS4L2, ELAVL4, GPR68, MLC1, SMARCD3, ZNFX1
Column: 41593_2022_1161_MOESM2_ESM.xlsx-Table_S3-Unnamed_838

Genes (11): ARID2, CALHM6, CHKA, CNNM3, ELK1, ETV4, PCDHGC3, QRICH1, ROPN1L, RYR3, TRIM6
Column: 41593_2022_1161_MOESM2_ESM.xlsx-Table_S3-Unnamed_839

Genes (10): ACSL4, AKAP17A, DES, ELL, EMC10, PKNOX2, PROM1, PRRG4, SAMD8, ZZEF1
Column: 41593_2022_1161_MOESM2_ESM.xlsx-Table_S3-Unnamed_840

Genes (10): COA5, DHFR, ELMOD1, LTBR, NCK2, PARP14, RHOBTB1, SCAF11, TBKBP1, TRAPPC11
Column: 41593_2022_1161_MOESM2_ESM.xlsx-Table_S3-Unnamed_841

Genes (10): CLINT1, ELMOD3, FAM110C, FASN, FOXS1, MEGF6, PRKAR2A, PTEN, TK1, TUBA4A
Column: 41593_2022_1161_MOESM2_ESM.xlsx-Table_S3-Unnamed_842

Genes (11): ELN, FLNA, FSTL3, HIBCH, ITPRIPL1, KIF17, PDE5A, PIK3CD, PITPNB, RNPS1, UGT8
Column: 41593_2022_1161_MOESM2_ESM.xlsx-Table_S3-Unnamed_843

Genes (10): ADCYAP1, CAV2, CFLAR, ELOVL5, GALNT7, MYO1C, SCO1, SNX19, UBE3A, ZBTB42
Column: 41593_2022_1161_MOESM2_ESM.xlsx-Table_S3-Unnamed_844

Genes (10): CACNB4, CEP41, CTTNBP2, EMP1, NPHP4, TDRD3, TYMP, WDR1, WDR13, ZNF337
Column: 41593_2022_1161_MOESM2_ESM.xlsx-Table_S3-Unnamed_845

Genes (11): CD6, CPEB2, EMP3, F8, MAGED1, MCL1, MYCN, SACS, SART1, SHANK2, WFS1
Column: 41593_2022_1161_MOESM2_ESM.xlsx-Table_S3-Unnamed_846

Genes (11): B4GALT4, BRAF, CASD1, DAB2, EMX1, IDUA, IL6, LINGO3, MEF2C, UPP1, ZNF382
Column: 41593_2022_1161_MOESM2_ESM.xlsx-Table_S3-Unnamed_847

Genes (11): CLN8, CRIP2, CRYAA, EN2, FBXO9, L2HGDH, PCSK6, RAPGEF1, SRGAP2, TMC1, USP39
Column: 41593_2022_1161_MOESM2_ESM.xlsx-Table_S3-Unnamed_848

Genes (10): ADGRG6, CEP250, ENO2, FOXP3, LILRA2, MC4R, SEC16A, SETBP1, WNT7A, ZNF582
Column: 41593_2022_1161_MOESM2_ESM.xlsx-Table_S3-Unnamed_849

Genes (11): CMPK1, CRYBB1, ENOSF1, EPN1, FPR2, FYTTD1, PTPN9, RAMAC, SLC25A10, SMPD1, WLS
Column: 41593_2022_1161_MOESM2_ESM.xlsx-Table_S3-Unnamed_850

Genes (11): CD99, COL4A5, ENPP2, IBA57, NEURL4, PIAS3, RAB3GAP2, RADIL, SMARCD1, SRP19, STMN3
Column: 41593_2022_1161_MOESM2_ESM.xlsx-Table_S3-Unnamed_851

Genes (11): ABCA8, ENTPD3, FOXO1, FYCO1, HAPLN3, ITGA3, LBR, ROCK2, SNRNP70, STX2, TUBA1A
Column: 41593_2022_1161_MOESM2_ESM.xlsx-Table_S3-Unnamed_852

Genes (10): CBY1, CNMD, EP300, GUCY1A1, H2BC12, MTOR, RUMY1, SIGMAR1, SPNS2, TMEM204
Column: 41593_2022_1161_MOESM2_ESM.xlsx-Table_S3-Unnamed_853

Genes (9): CEP44, EPC1, LMBRD1, MGAM, PDGFA, RPS6KA2, SLC38A2, SOX3, SPON2
Column: 41593_2022_1161_MOESM2_ESM.xlsx-Table_S3-Unnamed_854

Genes (11): ALDH3A2, BRAF, CD40, EPHA3, GBP6, HP1BP3, NR4A2, PLD3, SRC, SWAP70, SYN1
Column: 41593_2022_1161_MOESM2_ESM.xlsx-Table_S3-Unnamed_855

Genes (11): ATP5F1B, CDK5RAP2, CHAF1A, EPHA5, GDF11, GRIK2, PMP22, RNF149, SAP18, TMEM132C, TUBB2B
Column: 41593_2022_1161_MOESM2_ESM.xlsx-Table_S3-Unnamed_856

Genes (11): ABCG5, BRF1, CAND1, EPHB2, JPH1, LGR4, NCK2, NPRL2, RPGRIP1L, TBC1D17, TCL1A
Column: 41593_2022_1161_MOESM2_ESM.xlsx-Table_S3-Unnamed_857

Genes (11): ANXA11, ATPSCKMT, BTD, CD46, EPHB6, GRIA4, KDM4B, PDK4, PPP1R13L, STT3B, THEM4
Column: 41593_2022_1161_MOESM2_ESM.xlsx-Table_S3-Unnamed_858

Genes (11): ARMCX5, BTK, CEMP1, CLPB, EPHX1, ERCC5, GALK1, ITGA2B, KIF23, TGFB1I1, THAP10
Column: 41593_2022_1161_MOESM2_ESM.xlsx-Table_S3-Unnamed_859

Genes (11): ABCC1, DMD, DMXL2, EPN3, GLE1, H2AC4, KIT, NPHP1, SETD2, STX17, ZRANB3
Column: 41593_2022_1161_MOESM2_ESM.xlsx-Table_S3-Unnamed_860

Genes (10): ABCB1, ALDH7A1, CD27, ERBB4, MC1R, PNOC, RBM10, RUFY3, SLC44A3, TMUB1
Column: 41593_2022_1161_MOESM2_ESM.xlsx-Table_S3-Unnamed_861

Genes (10): BRPF1, EEF1D, EFTUD2, EPHX1, ERC1, LIG4, MLST8, PDCD4, RAG2, SMG6
Column: 41593_2022_1161_MOESM2_ESM.xlsx-Table_S3-Unnamed_862

Genes (11): CHD4, EPB41, ERGIC3, FAM111A, FASN, HEATR9, ICAM2, NTRK1, RERE, RHOBTB3, TNFRSF12A
Column: 41593_2022_1161_MOESM2_ESM.xlsx-Table_S3-Unnamed_863

Genes (11): ERV3-1, GAS2L3, GNG10, IKZF2, LPCAT4, MICU2, OXNAD1, POLR3B, TBC1D23, UBLCP1, USF1
Column: 41593_2022_1161_MOESM2_ESM.xlsx-Table_S3-Unnamed_864

Genes (11): APTX, BRD2, DGKG, ESPN, FAM163A, NRAS, PTTG1, RPL39L, S1PR4, SEMA4C, SFN
Column: 41593_2022_1161_MOESM2_ESM.xlsx-Table_S3-Unnamed_865

Genes (11): ACTN1, AKR1C4, CA11, CHD3, ESR1, MAP7D1, MCCC1, NAA10, SCYL3, SLC41A3, TOR1AIP1
Column: 41593_2022_1161_MOESM2_ESM.xlsx-Table_S3-Unnamed_866

Genes (11): AMZ1, ESR2, GTPBP8, KIR3DL1, PEX16, RAB11FIP5, SETD1A, SF1, SLC2A4RG, SQLE, TRIM21
Column: 41593_2022_1161_MOESM2_ESM.xlsx-Table_S3-Unnamed_867

Genes (11): CILK1, DPH7, ESRRA, FLYWCH1, GALM, IKBKE, LRP10, MIB1, PHGDH, SDHB, TMCO1
Column: 41593_2022_1161_MOESM2_ESM.xlsx-Table_S3-Unnamed_868

Genes (9): AP3D1, COA7, ESRRB, HLA-DMB, ILK, SSBP4, USP8, WNT3, ZCCHC8
Column: 41593_2022_1161_MOESM2_ESM.xlsx-Table_S3-Unnamed_869

Genes (10): BMP2K, C3orf18, ERMAP, ESRRG, GRIA2, KDM6B, MR1, NCBP2, RNASE3, ZNF831
Column: 41593_2022_1161_MOESM2_ESM.xlsx-Table_S3-Unnamed_870

Genes (9): CA2, CDC42EP3, LINS1, MAPK7, NEU1, PLEK, RTN4, SCML1, VEGFA
Column: 41593_2022_1161_MOESM2_ESM.xlsx-Table_S3-Unnamed_871

Genes (11): AEBP1, CHTF18, CREM, DCP2, DLD, ETFB, ETV3, ITGB5, S100A11, SLC33A1, TNFRSF10C
Column: 41593_2022_1161_MOESM2_ESM.xlsx-Table_S3-Unnamed_872

Genes (8): AICDA, BRD2, ETS2, GMDS, KCNAB1, PAX8, TP53I11, TRAT1
Column: 41593_2022_1161_MOESM2_ESM.xlsx-Table_S3-Unnamed_873

Genes (10): CHAMP1, EED, EVL, FAM234B, GNAZ, MMEL1, PRMT2, PSPH, STRN4, USP6NL
Column: 41593_2022_1161_MOESM2_ESM.xlsx-Table_S3-Unnamed_874

Genes (10): ANKRD12, BLTP2, EWSR1, H2AC6, HAUS7, LEPROTL1, NCOA6, PTEN, SNRPN, SORD
Column: 41593_2022_1161_MOESM2_ESM.xlsx-Table_S3-Unnamed_875

Genes (11): EDA, EXOC4, F9, GDPD5, H1-2, MMP1, NCKAP1, NEURL1B, PYGL, TRAPPC9, ZSCAN12
Column: 41593_2022_1161_MOESM2_ESM.xlsx-Table_S3-Unnamed_876

Genes (10): ACTR2, ADGRG2, CCS, CERT1, CTNNB1, EXOG, MAPKAPK3, PSMD8, SKP2, TRANK1
Column: 41593_2022_1161_MOESM2_ESM.xlsx-Table_S3-Unnamed_877

Genes (11): BCL7A, CHSY1, DUSP4, EP300, EXOSC6, GIMAP2, MYG1, NIBAN1, OLFM4, RAP1GAP2, ZNF713
Column: 41593_2022_1161_MOESM2_ESM.xlsx-Table_S3-Unnamed_878

Genes (9): ASPRV1, BMPER, CCDC92, EFNA5, ELP4, EXT1, FBXO45, FOSB, KDM5C
Column: 41593_2022_1161_MOESM2_ESM.xlsx-Table_S3-Unnamed_879

Genes (11): CACNA1G, CASP1, CRYBB3, EXT2, FOXO3, GPR151, MRPL48, NKTR, PIGR, TXNDC16, UTRN
Column: 41593_2022_1161_MOESM2_ESM.xlsx-Table_S3-Unnamed_880

Genes (10): ADGRG5, CHPT1, CLPX, CTNND2, DENND3, EXTL1, EXTL2, PEX1, TEC, TMOD1
Column: 41593_2022_1161_MOESM2_ESM.xlsx-Table_S3-Unnamed_881

Genes (11): ABCG2, CHST15, EYA2, FGFR2, MR1, SCN1B, SLFN5, SMARCA1, SUB1, TRO, TSC1
Column: 41593_2022_1161_MOESM2_ESM.xlsx-Table_S3-Unnamed_882

Genes (9): DAB2IP, ERLEC1, EZR, FOSL2, GRIN2B, PNKP, RDH5, TPP2, TUBGCP6
Column: 41593_2022_1161_MOESM2_ESM.xlsx-Table_S3-Unnamed_883

Genes (11): ABCB1, ALG13, CTSD, F12, HLA-DPA1, RB1, RGS19, STARD13, TNFRSF10B, TRIM27, WDR6
Column: 41593_2022_1161_MOESM2_ESM.xlsx-Table_S3-Unnamed_884

Genes (11): F13A1, FAM50B, FHIP1A, ICAM5, IFI35, IL18, NLRP1, RFT1, SETD7, SYN1, TM9SF1
Column: 41593_2022_1161_MOESM2_ESM.xlsx-Table_S3-Unnamed_885

Genes (11): BMP6, DLK2, F13B, HES4, HSF2, L1CAM, MRPS11, NFATC3, NPAS3, RAD50, USH2A
Column: 41593_2022_1161_MOESM2_ESM.xlsx-Table_S3-Unnamed_886

Genes (11): ASB2, CCT6A, F2, KCNJ11, MKKS, MPZL2, POLA1, RUNX3, UTP23, ZNF304, ZNF512
Column: 41593_2022_1161_MOESM2_ESM.xlsx-Table_S3-Unnamed_887

Genes (11): AKAP12, CCDC22, ERBB3, FAF2, MEPCE, MYO19, PIK3IP1, SLC6A4, SMPD3, TBCC, WIPF3
Column: 41593_2022_1161_MOESM2_ESM.xlsx-Table_S3-Unnamed_888

Genes (11): DPEP2, FAABTP, FAIM, GGT5, HNRNPUL1, MAOA, PTGDS, SH2D2A, SKI, SMARCA1, XPC
Column: 41593_2022_1161_MOESM2_ESM.xlsx-Table_S3-Unnamed_889

Genes (11): ATP6V1A, CERKL, DCHS1, EDA, FAIM2, HCCS, MAP3K4, MXD1, PDE3B, PLCG2, RLIM
Column: 41593_2022_1161_MOESM2_ESM.xlsx-Table_S3-Unnamed_890

Genes (9): CCDC47, DCAF4, H2AZ2, HAX1, MRPL40, NOD1, SURF1, TYROBP, UBALD1
Column: 41593_2022_1161_MOESM2_ESM.xlsx-Table_S3-Unnamed_891

Genes (10): CAPRIN1, CDH18, CDK13, CFAP70, FMO2, HYAL1, LNP1, PEX1, RAI1, RFLNB
Column: 41593_2022_1161_MOESM2_ESM.xlsx-Table_S3-Unnamed_892

Genes (10): ACOT11, EEIG1, MAP4K2, MFSD2A, MYO7A, PHOX2B, SERPINA1, STX5, VSTM5, ZNF135
Column: 41593_2022_1161_MOESM2_ESM.xlsx-Table_S3-Unnamed_893

Genes (11): EEIG2, FEM1C, FOXJ1, GJA1, HTR7, PLA2G6, RRAGA, SEC22B, UHRF1, UTRN, ZFP90
Column: 41593_2022_1161_MOESM2_ESM.xlsx-Table_S3-Unnamed_894

Genes (10): BICD2, BRWD3, CD34, CDK8, CTC1, FAM107A, GATB, LILRA5, PPP1R16B, RMND5B
Column: 41593_2022_1161_MOESM2_ESM.xlsx-Table_S3-Unnamed_895

Genes (11): ARHGAP44, CIROZ, COX6B1, FAM120AOS, GPSM3, NR3C1, NUTF2, SGSM3, SLC25A39, VPS37A, WDR62
Column: 41593_2022_1161_MOESM2_ESM.xlsx-Table_S3-Unnamed_896

Genes (10): AMER3, CTSC, DNAJC3, ENO2, METTL21A, MYT1L, NUDT10, PSMA3, RAB11FIP5, WDR91
Column: 41593_2022_1161_MOESM2_ESM.xlsx-Table_S3-Unnamed_897

Genes (10): ADH5, DCLRE1B, FAM124A, GAS2L3, LMF2, PCDH15, PEX10, PPP1CA, PUM1, PUS1
Column: 41593_2022_1161_MOESM2_ESM.xlsx-Table_S3-Unnamed_898

Genes (10): ANTXR2, CMTR2, NIBAN2, PLCD1, POLR1D, PPP2R5D, QRICH1, RAB13, RGS9, TET2
Column: 41593_2022_1161_MOESM2_ESM.xlsx-Table_S3-Unnamed_899

Genes (11): ARID1A, B9D1, CBX3, CCDC88C, CSRNP3, ENPP6, HBM, NAIP, NCR3LG1, RFC3, USP6NL
Column: 41593_2022_1161_MOESM2_ESM.xlsx-Table_S3-Unnamed_900

Genes (11): BEAN1, CCDC112, CERCAM, DCTN3, DHX35, ERCC8, FAM133B, GALC, PATL1, TMEFF2, TSSK3
Column: 41593_2022_1161_MOESM2_ESM.xlsx-Table_S3-Unnamed_901

Genes (11): CMC4, COL4A2, FES, FGF13, PLXNA3, RELL1, RETREG1, SNX24, TNFRSF10D, VAMP3, ZNF189
Column: 41593_2022_1161_MOESM2_ESM.xlsx-Table_S3-Unnamed_902

Genes (10): CD7, COG5, DDX11, NPC1, PABPN1, PDS5B, RTTN, SKI, SUV39H1, TINCR
Column: 41593_2022_1161_MOESM2_ESM.xlsx-Table_S3-Unnamed_903

Genes (11): CCND1, COPB2, DEAF1, FAM174B, FLNA, GJB3, IGDCC4, PDZD4, RAB5C, SYNDIG1, ZNF721
Column: 41593_2022_1161_MOESM2_ESM.xlsx-Table_S3-Unnamed_904

Genes (11): AP3D1, ATAD3A, CXXC1, DDAH2, DOCK8, DPM1, FAM185A, PITPNM1, PRPF39, RPL35, TRPS1
Column: 41593_2022_1161_MOESM2_ESM.xlsx-Table_S3-Unnamed_905

Genes (11): ABCA2, DLG3, ENTREP1, FOSL1, H2AC25, LACTB, NECAP2, SYF2, TCF3, THBS4, TIMP2
Column: 41593_2022_1161_MOESM2_ESM.xlsx-Table_S3-Unnamed_906

Genes (10): AIM2, ARHGAP36, BHLHE40, CCSER1, EXOSC10, FAM161A, FBXO39, GALE, GHDC, MAP2K2
Column: 41593_2022_1161_MOESM2_ESM.xlsx-Table_S3-Unnamed_907

Genes (10): ALG8, CTDP1, DDHD2, FAM3C, GLI3, PROCA1, PTPN13, SPRY1, TMEFF2, TRIM21
Column: 41593_2022_1161_MOESM2_ESM.xlsx-Table_S3-Unnamed_908

Genes (10): ADRA2C, FAM43A, GINS2, H2AJ, IVD, MLLT1, MMACHC, PRF1, RTN4RL2, VDAC3
Column: 41593_2022_1161_MOESM2_ESM.xlsx-Table_S3-Unnamed_909

Genes (10): ATG9A, BBS2, DENND10, FOXP1, HAX1, HEPH, KCTD3, MRPL47, TCAF2, TRAFD1
Column: 41593_2022_1161_MOESM2_ESM.xlsx-Table_S3-Unnamed_910

Genes (11): B4GALNT3, CD200R1, CDCP1, COA8, CPED1, NR1D1, PAX8, RTN4R, TENT5A, TPP1, ZDHHC9
Column: 41593_2022_1161_MOESM2_ESM.xlsx-Table_S3-Unnamed_911

Genes (9): ANKS1A, CAMTA2, CLCNKB, FBXL4, LIMS2, MRPL28, MT2A, TENT5C, TUBA8
Column: 41593_2022_1161_MOESM2_ESM.xlsx-Table_S3-Unnamed_912

Genes (9): HIP1, MINDY2, MTMR12, PACS2, PLD1, PRPF18, SH3BP5, TUSC3, YWHAG
Column: 41593_2022_1161_MOESM2_ESM.xlsx-Table_S3-Unnamed_913

Genes (10): CD33, ETF1, HDAC3, MAGEC1, NSMCE3, PPP2R5B, RIPOR2, TSEN2, VCPIP1, ZNF496
Column: 41593_2022_1161_MOESM2_ESM.xlsx-Table_S3-Unnamed_914

Genes (10): ARHGEF10, CDC6, LINGO2, MCF2, MIGA2, PDPK1, PLXNA2, SHANK1, SNIP1, SPN
Column: 41593_2022_1161_MOESM2_ESM.xlsx-Table_S3-Unnamed_915

Genes (11): ARHGAP42, CHML, CHRDL1, FAM81A, LRRC45, MAP2K2, MFSD6, RASSF3, SLC39A4, TMEM121B, TRIM10
Column: 41593_2022_1161_MOESM2_ESM.xlsx-Table_S3-Unnamed_916

Genes (10): BCAT2, BIN2, CAPRIN1, DPEP2, GABARAPL1, ITM2B, MAOB, MS4A1, RMDN2, SCN3A
Column: 41593_2022_1161_MOESM2_ESM.xlsx-Table_S3-Unnamed_917

Genes (9): HDAC8, HRH3, LRATD1, MSRB2, PDZK1IP1, SRRM1, TAF2, UBL3, ZNF195
Column: 41593_2022_1161_MOESM2_ESM.xlsx-Table_S3-Unnamed_918

Genes (11): CDON, FAM89A, FERMT1, HCN4, HECTD3, MED16, PLOD3, PLSCR1, RAB23, TAOK1, TFDP1
Column: 41593_2022_1161_MOESM2_ESM.xlsx-Table_S3-Unnamed_919

Genes (11): AGK, AIF1, ANKRD6, CMSS1, CRELD1, FAM89B, HKDC1, POLG, TNFRSF11B, TP53BP1, VNN1
Column: 41593_2022_1161_MOESM2_ESM.xlsx-Table_S3-Unnamed_920

Genes (11): APOL6, CASQ2, F5, FAM8A1, H1-10, HELLS, MLF1, NARS2, RNASET2, SET, VCL
Column: 41593_2022_1161_MOESM2_ESM.xlsx-Table_S3-Unnamed_921

Genes (10): BLVRA, BTBD6, FAM91A1, MGP, NFKB2, PIEZO2, POLR2C, PRAM1, SLC8A3, YES1
Column: 41593_2022_1161_MOESM2_ESM.xlsx-Table_S3-Unnamed_922

Genes (10): ACADVL, ALKBH5, BCR, CIAO2A, CORO2B, IRS1, PEX11B, PLA2G6, PNPLA1, PPP1R3B
Column: 41593_2022_1161_MOESM2_ESM.xlsx-Table_S3-Unnamed_923

Genes (11): ALOX12B, BTBD1, DDAH2, ERCC2, FAR2, GCHFR, LPCAT4, MTM1, SCYL2, UBTF, ZNF267
Column: 41593_2022_1161_MOESM2_ESM.xlsx-Table_S3-Unnamed_924

Genes (11): ADD2, BAG5, BRD9, CWF19L1, DOCK7, EIF6, FAS, LMOD3, SPATA7, TUBGCP6, WDR12
Column: 41593_2022_1161_MOESM2_ESM.xlsx-Table_S3-Unnamed_925

Genes (11): AIMP1, ATRN, BFAR, EGR2, FAT1, MSL3, OCLN, SAMD9, SCO2, SKIC3, WDR45
Column: 41593_2022_1161_MOESM2_ESM.xlsx-Table_S3-Unnamed_926

Genes (11): CACNA1I, DDIT4, DDX59, DLAT, FBLN2, GFRA2, HDAC4, MYL5, PSMD11, TLN1, TTPAL
Column: 41593_2022_1161_MOESM2_ESM.xlsx-Table_S3-Unnamed_927

Genes (9): COG6, CRBN, FBLN5, FBRS, FBXO46, IGSF21, RFLNB, SIX4, TPM4
Column: 41593_2022_1161_MOESM2_ESM.xlsx-Table_S3-Unnamed_928

Genes (9): ALOX5, FBXL15, FMR1, PHF12, PKMYT1, PPOX, THRB, TPK1, YIPF6
Column: 41593_2022_1161_MOESM2_ESM.xlsx-Table_S3-Unnamed_929

Genes (10): DDX21, FBXL19, H2BC3, LANCL2, PEX26, PPP1R3D, RPL36, RPS6KA5, SPRN, TNFAIP8
Column: 41593_2022_1161_MOESM2_ESM.xlsx-Table_S3-Unnamed_930

Genes (11): ARPC5, CNTNAP1, CTXN3, DHX33, DIRAS2, ENTPD2, FBXL5, RGMB, SF3B1, SOX10, SYNGAP1
Column: 41593_2022_1161_MOESM2_ESM.xlsx-Table_S3-Unnamed_931

Genes (10): AREL1, CLK4, FBXL6, MAPKAPK3, NDST1, ROGDI, ST3GAL6, TMED10, TRIP12, WDR59
Column: 41593_2022_1161_MOESM2_ESM.xlsx-Table_S3-Unnamed_932

Genes (11): ABAT, ACVR2B, ATF6B, CCDC82, CHD3, ERCC3, FBXO10, HMGN4, ICA1, SRP14, UPF1
Column: 41593_2022_1161_MOESM2_ESM.xlsx-Table_S3-Unnamed_933

Genes (11): BBIP1, FBH1, KIFC1, LDAF1, MBTPS2, NRAS, OGFOD3, PDS5A, PECR, TLR7, UCP2
Column: 41593_2022_1161_MOESM2_ESM.xlsx-Table_S3-Unnamed_934

Genes (11): CCND2, ENPP4, ETV1, FBXO24, IFT172, LPP, POMT1, PPP1R3B, PRAF2, PRSS33, ZNF468
Column: 41593_2022_1161_MOESM2_ESM.xlsx-Table_S3-Unnamed_935

Genes (11): DLD, FBXO31, FCGRT, GBE1, IDS, LAMP3, MAD1L1, PCDH12, SLC5A5, ST8SIA5, USP39
Column: 41593_2022_1161_MOESM2_ESM.xlsx-Table_S3-Unnamed_936

Genes (9): EIF1AY, FBXO33, GAB3, GALNT14, PACS2, PDLIM3, RTF1, SIL1, TSHB
Column: 41593_2022_1161_MOESM2_ESM.xlsx-Table_S3-Unnamed_937

Genes (11): ADAMTSL4, COX15, DYM, FBXW12, FUT6, KIF7, MAGEE2, PPFIA4, PPWD1, RBFOX1, VIM
Column: 41593_2022_1161_MOESM2_ESM.xlsx-Table_S3-Unnamed_938

Genes (10): ACAP3, ACKR2, ARL2BP, CCDC88C, DNAJB12, EZR, FBXW9, KDM5A, RNF11, WDR35
Column: 41593_2022_1161_MOESM2_ESM.xlsx-Table_S3-Unnamed_939

Genes (11): ANK3, CERS6, EIF4G2, FANCD2, FCER1G, GTF2H5, HIVEP2, RGPD3, SERPINA5, TEF, UBA5
Column: 41593_2022_1161_MOESM2_ESM.xlsx-Table_S3-Unnamed_940

Genes (11): AXIN1, CACNA2D3, CDCA3, CNOT6, FCGBP, HCFC1, RNF13, RRAGB, SLC30A7, SLC35A2, SLC35C1
Column: 41593_2022_1161_MOESM2_ESM.xlsx-Table_S3-Unnamed_941

Genes (11): ARRDC3, EDEM1, FCN3, NANS, PNKP, PTGER2, RHBDL1, RNF168, SH3RF3, SUPT6H, TNFRSF13B
Column: 41593_2022_1161_MOESM2_ESM.xlsx-Table_S3-Unnamed_942

Genes (10): CEP83, FCRL4, GORASP1, KIAA1549, ME2, POU6F1, PTGDR2, RBBP4, ZNF181, ZSWIM6
Column: 41593_2022_1161_MOESM2_ESM.xlsx-Table_S3-Unnamed_943

Genes (9): DAPK2, ELL, FCRL6, HACE1, ITPRIPL1, KIF19, SHH, SRGAP2, XIAP
Column: 41593_2022_1161_MOESM2_ESM.xlsx-Table_S3-Unnamed_944

Genes (11): AHCYL1, COLGALT1, DAPK2, DLX2, FDFT1, GLRX, HAUS5, HSD17B10, ITPR1, TRIM67, WIPI1
Column: 41593_2022_1161_MOESM2_ESM.xlsx-Table_S3-Unnamed_945

Genes (10): AMT, CAVIN4, DNAJC4, EIF4B, FES, PLEKHH1, PRCC, SLC39A8, WAC, YAF2
Column: 41593_2022_1161_MOESM2_ESM.xlsx-Table_S3-Unnamed_946

Genes (10): CDC40, CHD8, CLGN, FEZF1, GOLGB1, LIPE, PRKCG, RNF187, STS, WBP4
Column: 41593_2022_1161_MOESM2_ESM.xlsx-Table_S3-Unnamed_947

Genes (10): DTX3L, FCSK, FEZF2, GPR15, HNRNPU, ITGA6, MED13L, MESD, TRIM21, ZFP36L1
Column: 41593_2022_1161_MOESM2_ESM.xlsx-Table_S3-Unnamed_948

Genes (10): ATP8A2, BRF2, CLIP1, CTNNAL1, ESAM, FGB, MKLN1, P2RY10, PREB, PYGM
Column: 41593_2022_1161_MOESM2_ESM.xlsx-Table_S3-Unnamed_949

Genes (10): ARCN1, BTD, CA12, FGD1, NMD3, NRROS, PEX13, PLD6, RAB32, SGSH
Column: 41593_2022_1161_MOESM2_ESM.xlsx-Table_S3-Unnamed_950

Genes (9): ATP1B3, FGD3, IQSEC1, OPHN1, PIK3R1, SPTB, SYP, TOP3B, TPD52L1
Column: 41593_2022_1161_MOESM2_ESM.xlsx-Table_S3-Unnamed_951

Genes (9): CLCN3, ESYT3, FGD6, H2AZ1, HCN3, MADD, PDE6A, UROC1, VAMP8
Column: 41593_2022_1161_MOESM2_ESM.xlsx-Table_S3-Unnamed_952

Genes (10): ADGRL1, ADRM1, ALOX15B, CDHR1, CLU, FGF10, IVD, KRT86, RNF145, URGCP
Column: 41593_2022_1161_MOESM2_ESM.xlsx-Table_S3-Unnamed_953

Genes (10): EED, FGF12, LEPR, MINK1, N4BP2, NELFA, P4HA1, PASD1, REXO2, SIL1
Column: 41593_2022_1161_MOESM2_ESM.xlsx-Table_S3-Unnamed_954

Genes (10): DOP1B, EMP1, FGF22, HOMER2, KCNJ2, LMNB1, PNPLA6, RNF24, SOX5, TMEM169
Column: 41593_2022_1161_MOESM2_ESM.xlsx-Table_S3-Unnamed_955

Genes (10): AIMP1, C1QTNF7, FGF9, FKTN, GDPD2, IL12RB2, PIK3R2, RAB8A, SERF2, WDPCP
Column: 41593_2022_1161_MOESM2_ESM.xlsx-Table_S3-Unnamed_956

Genes (10): BBS7, CRYGD, DHRS7, FGFBP2, HLA-DMA, PCDHGC3, PDLIM5, RSBN1, SERPINB2, ZNF362
Column: 41593_2022_1161_MOESM2_ESM.xlsx-Table_S3-Unnamed_957

Genes (10): AGPAT2, DDB1, ETHE1, FGFRL1, MAML1, PLB1, RBFOX1, SC5D, ZBTB40, ZNF419
Column: 41593_2022_1161_MOESM2_ESM.xlsx-Table_S3-Unnamed_958

Genes (10): ACTN3, CCDC8, DCX, FGG, HSPA5, ITM2A, PICK1, TBC1D12, TOR1AIP2, VWA5A
Column: 41593_2022_1161_MOESM2_ESM.xlsx-Table_S3-Unnamed_959

Genes (10): ATM, CETP, CLEC11A, FHAD1, GPR85, NMRK1, NT5E, SLC8A1, TBX4, UBE3A
Column: 41593_2022_1161_MOESM2_ESM.xlsx-Table_S3-Unnamed_960

Genes (10): AGAP2, ANAPC7, ATXN3, DAPK1, DBT, FHIT, NUDT10, SETX, TMEM70, TOE1
Column: 41593_2022_1161_MOESM2_ESM.xlsx-Table_S3-Unnamed_961

Genes (9): C19orf47, FHL2, IQSEC3, MECP2, MED22, NDE1, SLC35D1, ST6GALNAC2, ZNF225
Column: 41593_2022_1161_MOESM2_ESM.xlsx-Table_S3-Unnamed_962

Genes (10): AKR1C3, CEBPD, CFAP43, FILIP1, FOXF1, PHOX2B, PPM1L, PPP1R10, RAB11A, ZSCAN18
Column: 41593_2022_1161_MOESM2_ESM.xlsx-Table_S3-Unnamed_963

Genes (10): DNAJC28, FKBP8, GLDC, IGSF9B, KCTD7, PDE4D, PSMB10, TNFRSF13B, TNFSF12, ZNF354A
Column: 41593_2022_1161_MOESM2_ESM.xlsx-Table_S3-Unnamed_964

Genes (9): APLP2, FOXP1, GALNT18, KIF23, PAX1, SYMPK, TNFRSF17, YKT6, ZNF202
Column: 41593_2022_1161_MOESM2_ESM.xlsx-Table_S3-Unnamed_965

Genes (8): CHD7, CYB561D2, CYTH2, FLG, LYSMD2, RPS6KA3, SLC26A9, STAM
Column: 41593_2022_1161_MOESM2_ESM.xlsx-Table_S3-Unnamed_966

Genes (9): CBLB, CYTL1, DHCR7, GON4L, SFN, SGSM1, SMS, TMBIM1, WDFY4
Column: 41593_2022_1161_MOESM2_ESM.xlsx-Table_S3-Unnamed_967

Genes (8): ARC, C17orf67, MEGF8, PIP5K1B, PNKP, RCE1, TCEAL3, ZNF274
Column: 41593_2022_1161_MOESM2_ESM.xlsx-Table_S3-Unnamed_968

Genes (8): ABCA1, IKBKG, INPP4B, ITPR1, LONRF3, MOB1B, TBC1D8, TMSB4Y
Column: 41593_2022_1161_MOESM2_ESM.xlsx-Table_S3-Unnamed_969

Genes (8): ANO3, ARAP2, CASP12, LARP7, NOTCH4, PABPC4, SOSTDC1, URM1
Column: 41593_2022_1161_MOESM2_ESM.xlsx-Table_S3-Unnamed_970

Genes (8): BAP1, KMT2A, LONRF3, MCM2, RBM12B, SLC12A5, SLC29A2, ZBTB6
Column: 41593_2022_1161_MOESM2_ESM.xlsx-Table_S3-Unnamed_971

Genes (9): C14orf132, CDIPT, CYB5R3, HELZ2, KCNA5, LAMA5, NMB, SMCHD1, TMEM9
Column: 41593_2022_1161_MOESM2_ESM.xlsx-Table_S3-Unnamed_972

Genes (7): CLN6, FAM110B, KCNJ11, TMED9, TRIB1, VSIR, ZCCHC14
Column: 41593_2022_1161_MOESM2_ESM.xlsx-Table_S3-Unnamed_973

Genes (9): ATP5F1C, CILP2, CSPP1, CTSO, IRF1, KCNJ11, KXD1, STIM1, ZBTB11
Column: 41593_2022_1161_MOESM2_ESM.xlsx-Table_S3-Unnamed_974

Genes (9): ABCA10, BMERB1, CRADD, EIF6, GLRX5, LINS1, NFKBIA, PI3, STK32B
Column: 41593_2022_1161_MOESM2_ESM.xlsx-Table_S3-Unnamed_975

Genes (9): AP1S3, DNM3, GSDMB, KAT6B, KCTD2, MPDU1, PHF8, PLSCR4, VTI1A
Column: 41593_2022_1161_MOESM2_ESM.xlsx-Table_S3-Unnamed_976

Genes (8): ARSL, CAPN2, DHX57, FANCC, KLHDC3, NADK2, SOS1, TMEM88
Column: 41593_2022_1161_MOESM2_ESM.xlsx-Table_S3-Unnamed_977

Genes (9): ADRA1B, ALDH9A1, BBS4, GPX4, GRM1, HDDC2, LY86, TRAPPC4, ZFX
Column: 41593_2022_1161_MOESM2_ESM.xlsx-Table_S3-Unnamed_978

Genes (9): ADAM19, CXCL5, EHMT2, FAM111B, HIP1R, ING1, STIL, TRIQK, ZDHHC12
Column: 41593_2022_1161_MOESM2_ESM.xlsx-Table_S3-Unnamed_979

Genes (10): ABCD4, FLNC, FRMPD3, GNG3, INTS10, IQSEC2, MCEE, MTA1, NAGLU, PIGN
Column: 41593_2022_1161_MOESM2_ESM.xlsx-Table_S3-Unnamed_980

Genes (9): C1QL1, CCDC146, DARS1, EFNB1, FLOT2, HECA, NRXN2, SCX, STK39
Column: 41593_2022_1161_MOESM2_ESM.xlsx-Table_S3-Unnamed_981

Genes (10): CHI3L2, FBXO6, FLRT3, GLIS3, MAK, MYD88, RBM5, SMARCD2, SRPX2, ST14
Column: 41593_2022_1161_MOESM2_ESM.xlsx-Table_S3-Unnamed_982

Genes (10): AHNAK, CDK2, CREB5, FKTN, FMR1, GCM1, MMACHC, SPRYD7, YIPF4, ZNF703
Column: 41593_2022_1161_MOESM2_ESM.xlsx-Table_S3-Unnamed_983

Genes (8): CHD2, CXCR6, FN1, GOLPH3, GPR55, OPA3, RABGAP1, TAL1
Column: 41593_2022_1161_MOESM2_ESM.xlsx-Table_S3-Unnamed_984

Genes (10): ARMC3, ASPA, FAM110A, FNDC3B, ITIH5, MEF2D, NFS1, PTCH1, TNFAIP2, ZNF81
Column: 41593_2022_1161_MOESM2_ESM.xlsx-Table_S3-Unnamed_985

Genes (8): DDX53, ERCC1, FNDC4, GSAP, GUCD1, NFE2L2, PAQR3, SLC39A4
Column: 41593_2022_1161_MOESM2_ESM.xlsx-Table_S3-Unnamed_986

Genes (10): AKAP17A, ARHGEF2, CSF1, FNDC5, GTPBP10, MBNL1, NHS, PEX5, TMEM38A, TNFRSF1A
Column: 41593_2022_1161_MOESM2_ESM.xlsx-Table_S3-Unnamed_987

Genes (9): CEP63, FIS1, FNIP1, KANSL1, MMUT, RPL18, SLC5A8, SLC6A8, TOM1L2
Column: 41593_2022_1161_MOESM2_ESM.xlsx-Table_S3-Unnamed_988

Genes (9): ASPH, CD300C, FNTA, FYTTD1, INSIG1, MPZL2, PPIP5K2, PSAT1, ZNF674
Column: 41593_2022_1161_MOESM2_ESM.xlsx-Table_S3-Unnamed_989

Genes (10): CNGB1, DNAH8, EIF4E3, FOXG1, HGF, HMGXB3, HSD11B1, PHF2, STIP1, TMEM67
Column: 41593_2022_1161_MOESM2_ESM.xlsx-Table_S3-Unnamed_990

Genes (9): ANKRD44, CTRL, FOXO1, GRIN2A, MTG2, PIWIL2, POLR2A, SCO1, SF3B2
Column: 41593_2022_1161_MOESM2_ESM.xlsx-Table_S3-Unnamed_991

Genes (10): CDC45, FOXO3, GDAP1, HTR2B, LSM6, MX1, PACS1, SLC9A8, SMAD9, STK3
Column: 41593_2022_1161_MOESM2_ESM.xlsx-Table_S3-Unnamed_992

Genes (10): ARHGAP5, BLM, DPYSL5, FOXP1, PAFAH2, PTPRC, S100A4, SET, SHH, TFDP1
Column: 41593_2022_1161_MOESM2_ESM.xlsx-Table_S3-Unnamed_993

Genes (10): ALKBH2, FOXP2, GFM1, GSPT2, NOG, POLD2, PSMA7, RFC1, TMEM255A, TREX2
Column: 41593_2022_1161_MOESM2_ESM.xlsx-Table_S3-Unnamed_994

Genes (10): BBX, FBN2, FREM3, LYL1, MZT2A, PDCD4, PRDM1, RIGI, RNF113A, TNFRSF8
Column: 41593_2022_1161_MOESM2_ESM.xlsx-Table_S3-Unnamed_995

Genes (10): CCNE2, DCLK1, FAM20C, LRRC75A, NCS1, PAK1, PPP2R1A, RNF8, SPHK2, VCY
Column: 41593_2022_1161_MOESM2_ESM.xlsx-Table_S3-Unnamed_996

Genes (8): ADAR, C17orf58, CACNA1D, CLMP, FRK, PGM5, PRG2, SLC11A1
Column: 41593_2022_1161_MOESM2_ESM.xlsx-Table_S3-Unnamed_997

Genes (9): ADAR, FRMD5, FYTTD1, IDH3A, JAG1, QKI, RAC3, TEKT2, ZNRF1
Column: 41593_2022_1161_MOESM2_ESM.xlsx-Table_S3-Unnamed_998

Genes (9): AQR, EID1, FRMPD2, IL1RAPL2, KIF4A, NAPG, RASSF7, ST3GAL6, TMEM106A
Column: 41593_2022_1161_MOESM2_ESM.xlsx-Table_S3-Unnamed_999

Genes (10): AMER1, FRMPD4, GIPC1, LDLRAD3, LPIN1, MAOA, MPEG1, NDUFS8, NEUROD6, SPP1
Column: 41593_2022_1161_MOESM2_ESM.xlsx-Table_S3-Unnamed_1000

Genes (8): ATP6V1H, BBS12, BUB1B, CAPN3, FRYL, ODR4, SACS, SORT1
Column: 41593_2022_1161_MOESM2_ESM.xlsx-Table_S3-Unnamed_1001

Genes (9): FSD1, GABRA1, HIC1, HPGDS, PDE4B, PEDS1, SLC25A33, SLC9A5, UTP14A
Column: 41593_2022_1161_MOESM2_ESM.xlsx-Table_S3-Unnamed_1002

Genes (10): ABTB2, B3GNT8, FSTL5, GBF1, LPP, NR2F1, PDZK1IP1, PPP2R3B, SMARCA4, UPF1
Column: 41593_2022_1161_MOESM2_ESM.xlsx-Table_S3-Unnamed_1003

Genes (9): ABHD12, AFF4, ARFGEF2, CALD1, KRCC1, PNMA2, RPA1, WIPF2, ZBTB25
Column: 41593_2022_1161_MOESM2_ESM.xlsx-Table_S3-Unnamed_1004

Genes (9): H3C7, LGALS3, MAPRE2, MSANTD3, NPC2, ORC2, PLOD2, PRDX6, YY1
Column: 41593_2022_1161_MOESM2_ESM.xlsx-Table_S3-Unnamed_1005

Genes (8): CHD8, FTL, GPAA1, LLGL1, LRP2BP, NOVA1, PLPBP, SLC9A9
Column: 41593_2022_1161_MOESM2_ESM.xlsx-Table_S3-Unnamed_1006

Genes (10): CFP, CHD2, CTPS1, FTSJ1, GTF2F2, LIPE, NDUFS1, PIK3R5, SERPINA3, TENM1
Column: 41593_2022_1161_MOESM2_ESM.xlsx-Table_S3-Unnamed_1007

Genes (9): C1R, CIC, EFCAB12, FCSK, PAX2, PLD2, PTGES, TUBB4B, ZNF263
Column: 41593_2022_1161_MOESM2_ESM.xlsx-Table_S3-Unnamed_1008

Genes (9): CACNA1H, CACNB2, CNBP, CRBN, FOXC2, FUS, JAGN1, LTC4S, SERINC3
Column: 41593_2022_1161_MOESM2_ESM.xlsx-Table_S3-Unnamed_1009

Genes (10): ATP2C1, EED, FUT4, HHIPL1, LRIF1, RPS8, SLC6A9, ST3GAL3, WNT9A, YIPF4
Column: 41593_2022_1161_MOESM2_ESM.xlsx-Table_S3-Unnamed_1010

Genes (10): FXR1, HEPH, KCNQ2, KLF5, MAFK, MLF2, NACC1, PSRC1, SLCO3A1, ZNF23
Column: 41593_2022_1161_MOESM2_ESM.xlsx-Table_S3-Unnamed_1011

Genes (9): AKR1B1, CHRNA2, CLCN4, EXD2, FXYD2, HMGCR, ITGAV, PIM2, RPL10
Column: 41593_2022_1161_MOESM2_ESM.xlsx-Table_S3-Unnamed_1012

Genes (10): A2M, CEBPB, FUT7, FYN, ITIH5, MAB21L2, PRRG1, TXNDC5, WNT7A, ZC3H11A
Column: 41593_2022_1161_MOESM2_ESM.xlsx-Table_S3-Unnamed_1013

Genes (10): ACKR3, ATP5PB, CACNG2, CNDP1, FAM120A, FYTTD1, MAB21L2, NLRC3, PLSCR1, PSMD10
Column: 41593_2022_1161_MOESM2_ESM.xlsx-Table_S3-Unnamed_1014

Genes (9): ATP6AP2, D2HGDH, HLA-F, IFI6, LRAT, MAMLD1, PEA15, SAFB2, TXNDC9
Column: 41593_2022_1161_MOESM2_ESM.xlsx-Table_S3-Unnamed_1015

Paper: PMC9630117 (part 7 of 13)
